Gene lists read by software from the paper's tables and supplementary files (Rummagene). Names were converted to human gene symbols, whatever the organism studied; row order is not kept.

Genes (18): FBXW7, BRCA2, PTEN, ARID1B, IDH1, PIK3CA, CDKN1B, SMAD4, APC, KRAS, NRAS, RB1, STK11, PBRM1, BAP1, ARID1A, TP53, ARID2
Column: ADVS-8-2101230-s002.xlsx-Table_S3-Unnamed_1
Caption: regions were sampled from each patient per the tumor size (Figure 1A and Table **S1**)  Supplemental Table 1  Click here for additional data file

Genes (21): RB1, TERT, NRAS, IDH1, IDH2, FAT2, CCND1, SIRT1, ARID1A, MMP25, VEGFA, ARID2, CPEB2, BRAF, PIK3CA, ARID1B, PDGFRB, MUC4, FLT3, KRAS, PIK3R2
Column: ADVS-8-2101230-s002.xlsx-Table_S5-Table_S5_Actionable_targets_identified_in_our_cohort
Caption: regions were sampled from each patient per the tumor size (Figure 1A and Table **S1**)  Supplemental Table 1  Click here for additional data file

Genes (59): PSPH, TAF3, TET3, EPC1, ARID2, TET2, PHF6, BAZ1A, GOT1, TAF1, ARID1A, RBBP5, SHMT2, GOT2, GTF3C4, KMT2C, GPT, NCOA3, CHD6, MYSM1, RREB1, ASH1L, GSS, POLR3A, GTF2H3, PHF20, SIRT1, BPTF, SMARCC1, GTF2A1, MPST, GAMT, TAF2, SMARCA5, KAT6A, BMI1, KMT2E, PHF2, PBRM1, BRD4, RNF168, CHD1, MGA, ARID1B, KMT5B, MTFMT, ZMYM2, TRRAP, CBS, DICER1, CLOCK, MTHFS, SETD2, POLR2A, EP300, AGO4, KAT6B, BCOR, CREBBP
Column: ADVS-8-2101230-s002.xlsx-Table_S10-Unnamed_1
Caption: regions were sampled from each patient per the tumor size (Figure 1A and Table **S1**)  Supplemental Table 1  Click here for additional data file

Genes (900): HTRA1, AKR1C1, CDH15, CTNND2, PTPRD, ADGRV1, ATP2B2, MAP1LC3C, SLC2A2, CD14, SLC16A6, STC2, HAO2, CLDN10, TMEM176B, GADD45G, GPT, SLC43A1, PCSK1N, ACADSB, PRR18, HS3ST3B1, CYP2C9, GLYCTK, RCL1, PID1, MBL2, ALDH3A2, TMEM266, A1CF, CFHR3, TF, APOA2, GLP2R, PIPOX, RIDA, ANGPTL1, OSTN, SSTR5, PCK1, MFSD2A, ACSS3, PDE7B, CFHR4, PCDHGA2, APOC1, TNR, ATOH8, PCDHGA1, MMP2, DTX1, LAMC2, CATSPER1, PLVAP, HSPA9, CD1C, PGLYRP2, ERFL, TMPRSS6, DEFB132, KHK, CES3, PCDHB6, CYP2B6, PNPLA3, AVPR2, GREM2, SEMA3G, TMEM132A, CBX2, DPYS, TREML2, FH, CSF3, GRM8, PON3, OIT3, PCDHGA11, LECT2, CYP21A2, NNT, CYP4F22, ECHDC3, ECSCR, SAA2, FOLR2, NDST1, ALDH1L1, SLC28A1, SNTG1, SHMT1, SYT3, LRRC15, REEP6, CPS1, CHRDL2, PLG, STOM, TYRP1, CYYR1, UGT2B11, GRB14, LTF, TMEM176A, FAM47E-STBD1, CXCL8, MMRN1, PAK3, NRBP2, PLD5, AZGP1, SERPINF2, TRABD2A, RGS4, AADAC, SLC23A1, MPPED2, PHYH, PTP4A1, CD79B, DACH2, SUGCT, ADORA2B, GMNN, NDUFS4, MSRB1, MPC1, P2RX3, KCNK17, UGDH, CPN2, MT1G, HOGA1, CYSRT1, NEGR1, SLC13A5, NKAIN2, FFAR3, TRIM50, COL21A1, FCER1A, ASGR1, FXYD2, IGSF1, MYL3, IL11RA, CXCL6, GRPR, FGF12, FZD9, TPST2, AQP9, RGS7, CES4A, DMGDH, VAT1L, MMP3, ADH4, CRISP3, FXYD1, SPP2, S100A3, CCDC178, SLC25A25, ERICH5, SMYD2, SLC51B, TMEM156, CFH, SHE, TRIM58, NR1H4, ZNF697, APOC3, DEFB103B, TRPM8, PSG4, ACSM2B, CHAD, CISH, GRIN2B, PIP4P2, COL9A1, LOC128706666, CAV2, PLIN5, BEX1, ALB, S100A9, NCALD, ITIH3, FOLH1, KLHDC8A, UGT2B10, NECAB2, CETP, REG1B, SLC38A4, CLDN14, ACMSD, OMD, ACSM2A, ANXA6, HSD11B1, GHR, CPPED1, SLC22A7, GNG7, BBOX1, SEC14L4, FADS6, TNFSF11, UPB1, ITGA10, RPH3AL, CPN1, SCN4A, NHERF2, CYP8B1, SCG5, IL13RA2, F13B, RBP4, SPOCK3, PLGLB2, FGL1, VEGFC, FTCD, ZNF492, RYR2, ACKR1, AKR1B15, NIBAN3, HHEX, IGSF23, CERS4, BDH1, SIGLEC12, CXCL1, PZP, HP, ACSL1, CD1A, FETUB, KLKB1, GLDC, IL36B, BCHE, SLCO2A1, ALDOB, F7, SQSTM1, PAH, ADAMTSL1, MT1M, AFAP1L1, APOH, TMEM236, CLEC3B, ALDH6A1, AQP7, SERPINE1, EFNB3, NOS1, FOXI3, AMDHD1, SYT12, CXCL2, FGA, HEPN1, GPT2, AHSG, AGXT, AGXT2, TNC, CCL16, SNX10, ECI2, SORCS1, PTGDS, EPHX1, RFPL4AL1, CPB2, AREG, PRKN, WDR72, STK17A, FCN3, SLC38A3, TEK, FAT3, DSG1, GLTPD2, DCXR, ADH1B, DDO, RFPL4A, OTC, SOCS2, GPR4, SELE, ABCB4, BMX, LRG1, ORM2, P2RY14, MT1X, FAM20A, ADHFE1, PAQR5, WNT9A, GAL3ST1, CRHR1, SLC7A2, KISS1, RDH16, ALAD, SERPINA11, RAMP3, FBP1, ALDH4A1, C5AR2, HAS1, EMCN, FGG, SAA1, CLEC4G, ABCC6, ATP6V0D2, ADCY1, SLC22A31, S100A8, PKLR, ALKAL2, MTHFS, CLU, CD1B, AMBP, CCL13, CSF2, ITGA5, TIE1, CDO1, CPA6, FAM135B, TFR2, GASK1A, FPR1, TMED6, ARG1, CAMP, LHX6, SLC13A2, SLC17A2, FMO1, CXXC5, SULT1A1, NPW, MPC2, HS3ST6, DAO, GSTA1, ADAMTS16, PPBP, WDFY4, ASS1, DEFB103A, UGT2A1, MT1A, ACOX2, AQP3, TUBA3D, C4BPB, HSPA12B, CD34, INHBE, SERPINA5, THBD, SLC4A10, PCDHB11, LBP, OGN, BNC1, INCA1, LEAP2, SAA2-SAA4, CLTRN, TTC39C, PNPLA5, TGFBI, ELL2, DNASE1L3, RASD1, CYP4A22, SHBG, SMOC1, ANKRD35, MST1, HIGD1B, C8B, APOC2, OAF, HEPACAM, CYP2E1, DRC8, RTN4RL2, DGAT2, SLC22A10, MOCS2, FYB2, TTC36, SLC16A10, ONECUT1, CFHR1, C5, DPF1, OR7C1, ETNPPL, SERPINB3, TCL1A, UBXN8, PTPN5, SLC22A1, F9, CRLF2, MT2A, MTMR7, PHYHD1, ABLIM3, CYP4F11, ADRA1A, FGF21, LDB2, CES5A, HAPLN1, BCL6B, FBXL16, HGFAC, BHLHA15, SCD5, ESR1, GNAZ, ADAMTSL3, TPD52L1, NANOS1, SLC10A1, PLIN1, CCL25, SERPIND1, TENM2, MAT1A, ARL4D, SLC27A5, GFRA1, SIM1, CNDP1, LIPC, TAF7L, FRMPD2, DEFA1, ORM1, APOF, SDC2, SOX7, PCDH10, HAL, C10orf90, LAT2, FOLR3, ALPL, AQP1, SNAI1, SDS, G6PC1, SLC25A42, SLC22A25, LPL, CCNJL, TRHDE, SRRM3, SLC6A2, IP6K3, PLA2G12B, CCL14, AKR1B10, TSKU, F13A1, ST6GAL1, APLNR, SPMIP8, CCDC152, GRIK2, SERPINA6, ASGR2, TFAP2B, CRP, ZDHHC19, TMEM220, LEPR, VTN, CFHR5, NAT2, ITIH1, SLCO1C1, GLT1D1, HRG, FXYD6-FXYD2, BAAT, GPR17, TMPRSS9, SLC22A4, SEC14L3, ABTB3, FGFR4, SLC43A3, TM4SF18, TNFSF14, SERPINA10, BCO2, FAM171A1, ADAMTS6, CEBPA, NAMPT, MADCAM1, CBLN4, SLCO1B1, CMKLR2, GC, CYP4F3, IL3RA, F11, ACAT1, BHMT2, MYOM1, CXCL12, ATRN, HJV, P2RY2, PKD1L3, GNMT, ZNF467, FKBP5, C4A, MOCS1, ACSL4, MAPK4, ARSF, TM4SF5, AMH, CFHR2, CALCRL, MMP8, UGT2B4, CMTM2, FMC1, HOMER2, HECW1, PEAR1, SRD5A2, FAXDC2, F10, IGFALS, GGT6, SOX17, GGH, SERPINA1, PTGR1, PC, PLGLB1, A1BG, HSD17B6, GPLD1, AKR1C8, C4B, TNIP1, SLC47A1, TMEM45A, THRSP, PROC, IL33, F12, CCN5, APOA1, COL6A5, CYP26B1, C4BPA, GPR183, DMRTA1, STUM, SERPINC1, LRP1B, KRT23, C9, TGM3, CNTF, SULT2A1, IGF2, GALK1, CHI3L1, ZNF844, CSTA, HHIPL2, CYP4A11, LYVE1, SMYD3, HAO1, RXRA, APOB, FMO5, SLC35C1, AKR1B1, AIG1, CPE, SV2B, PRG2, TEX19, SARDH, F5, GMNC, PHGDH, CFI, GAMT, MYCT1, RTN4RL1, RGN, MT1H, CCL24, CLEC10A, KLK1, FAH, C8A, BTBD16, MLIP, WNK3, CA1, ATF5, GPC6, CLMB, INSIG1, CYP2A6, CYP3A7, FCRLB, GPC5, ZBTB16, CEACAM4, RND1, PGBD5, MOV10L1, ACADL, DPEP1, FFAR2, FIGNL2, SFRP5, CORIN, SLC25A18, TEX35, NR5A2, ADGRD1, FNDC5, GPX3, KCNE5, PON1, CAGE1, ANG, CLEC4M, AKR1D1, SIX2, MYRIP, SRXN1, CXCL3, OMG, GALT, IGFBP1, SOAT2, RUNDC3B, VASN, KNG1, ZDHHC11B, ASPDH, CSF2RA, FBLN2, PGAM2, LPA, IL7R, DPT, SUB1, SCN1A, SERPINB4, LETM2, BMP6, CYP2C8, TTPA, DHODH, F2, DPPA4, AOX1, F2RL3, SLPI, PROZ, CPA2, ENPP1, CSPP1, SLC22A15, GK, ADGRL4, SLC10A6, CLMP, SALL1, CCDC38, MCCC1, HPD, SLC29A1, HPR, SRP72, ASB9, NRG1, ST3GAL6, SLC30A10, ADAMTS10, PADI4, PPT2, MESP2, CAV1, HPN, IL1RAP, GREB1, SUSD4, CNGB1, CD36, HOXD1, ABAT, PLCD4, S1PR1, DBH, CD300LG, FAM110D, C11orf86, SAA4, ITIH4, TLL1, ALDH8A1, CRIPTO, PPP1R1A, DSCAML1, TBX15, SLC25A47, LILRA4, FGB, PCDHB7, TGM2, MTSS2, HLF, VWA5B2, CRYAB, PCDHGA3, USH2A, APOC4, ACSM5, TENM4, HPX, PAEP, KLF15, RBFOX1, NADK2, TACR1, CCDC69, H4C5, CCN3, MASP2, RRAD, LOXL4, TSPO2, CUX2, CDKN1A, AJAP1, ZNF385B, GCKR, NCF2, RBP5, CYP2D6, GYS2, PCDH17, LRRC2, CH25H, FES, PPP1R14C, GOT1, HSD17B13, TRIM55, NPTX2, CYP4F2, ACSM1, IGLON5, ANGPTL3, ELOVL2, RGS22, SERPINF1, SCN11A, GPAM, SELENOP, SMLR1, RARRES2, APOE, TTR, PAQR9, AFM, ANXA9, IL33R, CD300H, UROC1, CADM3, AFP, MLXIPL, ASPG, RGPD2, GFRA2, AKR1C2, RHOV, SLC6A1, CAPN11, ELAVL2, TMEM72, INHBC, PLIN4, HMGCS2, UGT1A9, GPR146, AKR1C4, SNAI2, FST, NAT8, VSNL1, FAM89A, MYBPH, SUCNR1, PRG4, KCNF1, ATP6V1G2, CREB3L3, NEU4, BHMT, MAOB, SLCO4C1, PCSK6, LINC02798, VEPH1, SLC51A, ID1, MALRD1, CD93, SLC27A2, TNFAIP6, FURIN, IGF1, SCCPDH, CGA, ITIH2, CLEC14A, DLK1, SERPINA7, CCDC185, FMO3, PCCA, SAT2, PTH2R, SIL1, AGT, C3, MT1E, QPRT, NOS3, THPO, CHST13, CHST8, CA5A, MKKS, G0S2, DAB2, APOM, PROX1, LIN7A, NR1I3, PLEKHB1, LRRC7, SLC22A9, APOA5, CNTNAP2, GOLT1A, C6, CES1, RASGRF2, DIRAS1, DHH, HPS3, GLYATL1, NCAM1, ADH1A, OR4C6, SSC4D, EIF4EBP1
Column: ADVS-8-2101230-s002.xlsx-Table_S11-Table_S11_Differentially_expressed_genes_between_IDH-NO_and_IDH-SG
Caption: regions were sampled from each patient per the tumor size (Figure 1A and Table **S1**)  Supplemental Table 1  Click here for additional data file

Genes (472): HBEGF, HLA-DPB1, TGFBR2, SLC2A3, CYP1B1, TXNIP, KRT8, CD2, LUM, PHACTR1, COL14A1, GASK1B, CD34, DAB2, CCDC80, ICOS, HLA-DQB1, MRC1, ENG, CRTAM, ODC1, DERL3, CSTB, IGFBP4, RGS1, TCF4, AIF1, ARHGAP29, FYB1, BASP1, OLR1, CD8A, JCHAIN, CD79A, ACTA2, VCAN, ADGRL4, TIMP3, PPP1R14A, DUSP4, POSTN, LGALS1, C1R, IL1B, COL6A1, EVI2B, RND3, CD163, PODXL, LGMN, TREM2, COL3A1, CKS2, ACP5, FTH1, PHLDA2, CYTIP, CCL4L2, KCNN3, CD52, TIE1, LAMA4, DUSP6, HLA-DRB1, PPIF, PALLD, S100A9, MT1G, MYLK, THSD7A, UACA, IRF1, RNASE1, ADAMTS1, SDF2L1, FCGR2B, CST7, PLIN2, ZNF331, FAM107A, CACYBP, FPR1, FOLR2, FCGR3A, CD48, TCIM, LCP1, AREG, NR4A2, ANGPTL4, MAFB, NOTCH4, THBS1, MCTP1, C1QC, GZMH, PALMD, PLTP, INSIG1, COL18A1, GPNMB, TNFRSF12A, CCND2, CXCL3, ITGA6, SERPINE1, RAMP3, SAT1, COL5A2, HLA-DRA, MVD, RBP7, GZMA, GNLY, HECW2, CFH, HES4, ESAM, ERRFI1, HERPUD1, FCGR2A, NDRG1, APOC1, HLA-DRB5, CCL20, PTPRC, COL1A1, CALD1, APOLD1, HLA-DPA1, GATA3, CCN2, RGS2, SLA, MGP, DPEP1, HLA-DMB, C3AR1, CTSS, S100B, BATF, TNFRSF13B, MSR1, PLD4, SOD3, SLAMF7, PLVAP, SERPINB1, SLC16A10, TNFRSF17, SPINT2, LSP1, EFNB2, BTG2, INSR, RARRES2, MT1H, NOTCH3, COXFA4L3, GJA1, CD83, CXCL8, GGT5, RAMP2, CD24, NHERF2, MS4A6A, ID1, ADA2, INHBA, BANK1, PRRX1, TNFAIP3, TPM1, PMAIP1, SAMSN1, COLEC11, CD74, DUSP2, LST1, TAGLN, IRF4, S100A10, THBD, PPP1R2C, CAV1, DUSP5, PCOLCE, SOD2, CDKN2A, C5AR1, GSN, SELE, VWA1, MYL9, CPA3, CD1C, UCP2, EGR1, A2M, CSF1R, AKAP12, CD53, SPOCK2, RHOH, MT1M, HMOX1, LHFPL6, NR4A3, CFD, TYROBP, IL2RB, CREG1, SLC2A5, CCL5, FSTL1, ICAM1, DIPK2B, MS4A4A, CXCR6, CAVIN2, DDIT4, ITGA5, CYYR1, MALL, S100A4, UBE2S, TGM2, LAPTM5, CPVL, SRGN, LY9, CXCL2, NCOR2, CNN3, H4C3, EMP1, ITGA1, ACKR1, IGSF6, CLEC11A, CD3G, CCL18, PLAAT4, MAP1B, CD86, COL6A2, IFI30, NEXN, CLDN7, HLA-DQA2, FBLN1, CTHRC1, IGFBP3, CD247, CD84, MS4A7, CD3D, CRIP2, PECAM1, MZB1, ANXA3, OTUD1, CCL21, CALCRL, LMO2, H1-2, IL7R, CD69, SPON2, DCN, PRDM1, KLF5, TAMALIN, ISG20, GBP5, RNASE6, PLEK, COL1A2, FABP4, IGFBP2, GPR34, PLPP1, PNP, GPX2, EDN1, GPR183, CLEC14A, IFNG, COXFA4L2, S1PR1, TIGIT, CCR7, CLEC10A, CRISPLD2, RASSF4, RNASET2, HYAL2, C11orf96, HLA-DMA, C7, COL4A1, FLT1, TIMP1, SLC11A1, TPM2, TPSB2, CLEC2B, GPR171, PCDH17, CTSW, MEF2C, CAPG, PKIB, IL18, HAVCR2, C1QB, CCL3, SPRY1, AEBP1, CD14, IL1R2, PPP1R1B, CD7, BGN, CCR6, IGFBP7, CCL4, ADIRF, PSAP, RAB11FIP1, C1S, CTSL, KLRB1, PTPRB, FGL2, CD55, CYBB, NKG7, TM4SF1, CCDC102B, BCL2A1, CTLA4, SDC1, CORO1A, TNFRSF18, CTSD, CD68, TM4SF18, EMCN, COL4A2, STC1, SPARC, FAM167B, JSRP1, HCST, S100A16, SFRP2, CD93, SOCS1, CXCR4, EGFL7, DOK2, GNG11, CLDN5, EPCAM, ADAMTS9, VWF, NRARP, ALB, TREM1, MMRN2, NNMT, SELENOP, G0S2, LGALS2, SPP1, PTP4A3, VSIG4, PDLIM1, SGK1, COL6A3, MYCT1, PLAC9, MFGE8, FN1, MYH11, GZMB, CD27, HLA-DQA1, BIRC3, KDR, CD3E, SPIB, THBS2, FCER1G, EREG, TPSAB1, MAST4, CNKSR3, COL15A1, IER3, ID4, CLEC7A, AQP1, ID3, ASPN, FABP5, IL32, LYZ, XCL2, GZMK, ARHGDIB, C1orf162, ITGAX, FCN3, AP1S2, LIPA, CPM, CCN1, LTB, TUBA4A, APOE, CTSB, ALOX5AP, ITGB2, SLCO2A1, HSPG2, COL5A1, PRCP, RHOJ, LDB2, CRYAB, CDH5, LY86, SPARCL1, RBP1, FILIP1L, GEM, HMGB2, POU2F2, C1QA, IGFBP5, LDLRAD4, RGCC, FCRL5, DLC1, IFI27, CCL3L1, TNFRSF9, PDGFRB, SOX18, FTL, KLRC1, SPI1, CCL2, STX11, TNFRSF1B, KLRD1, ITM2A, SERPINF1, ECSCR, PLAC8, SDS, RGS5, LCK, RUNX3, ARID5B, CD8B, THY1, PDLIM3, NPDC1
Column: ADVS-8-2101230-s002.xlsx-Table_S14-Unnamed_6
Caption: regions were sampled from each patient per the tumor size (Figure 1A and Table **S1**)  Supplemental Table 1  Click here for additional data file

Genes (32): MMP7, S100A9, LMNA, FOS, HSPA1A, LYZ, LCN2, MMP1, JUN, RPS4X, HMGCS1, ADH1C, CENPF, NUPR1, FGG, VMP1, COXFA4L3, NDRG1, ALB, SPINK1, RPS5, TUBA1A, ELOB, TXN, CXCL8, MUC1, KRT18, RGS5, IGFBP1, MT2A, COXFA4L2, RPL10A
Column: ADVS-8-2101230-s002.xlsx-Table_S15-Unnamed_2
Caption: regions were sampled from each patient per the tumor size (Figure 1A and Table **S1**)  Supplemental Table 1  Click here for additional data file

Genes (35): KLF6, HSPA1B, EGR1, BMP2, PTHLH, FGG, SLC3A2, HLA-B, GADD45B, NDUFB7, ERO1A, ATP5MC3, HSPA6, TIMP1, CD74, RPL12, LGALS4, S100A10, IL32, CSTB, ANPEP, S100A4, CRP, HILPDA, RPS3A, IGFBP3, SAT1, PPIA, RELN, NFKBIA, CD24, H2AZ1, MT-ND2, TUBA1B, KRT23
Column: ADVS-8-2101230-s002.xlsx-Table_S15-Unnamed_3
Caption: regions were sampled from each patient per the tumor size (Figure 1A and Table **S1**)  Supplemental Table 1  Click here for additional data file

Genes (36): PRSS22, RPL10A, MSLN, C19orf33, ZFP36, IER2, MT-ND4L, C12orf75, NFKBIA, FOSB, FOS, COXFA4L2, FGB, SRGN, KDM6B, RPS18, TMSB4X, CLDN10, ECM1, VIM, MKI67, GPX2, SLC2A1, PIGR, FABP5, GSTA1, FGA, KRT17, HLA-DRA, HSPA1B, REG1A, VTN, DDIT3, RPS5, LGALS1, COXFA4
Column: ADVS-8-2101230-s002.xlsx-Table_S15-Unnamed_4
Caption: regions were sampled from each patient per the tumor size (Figure 1A and Table **S1**)  Supplemental Table 1  Click here for additional data file

Genes (35): RPS18, ALB, SERPINA1, TXN, COXFA4L3, KRT16, NME1, MDK, FTH1, HSPH1, COX7B, CRYAB, CLIC3, SLC4A4, ANP32E, FGB, S100P, SMIM22, MT-ND1, STMN1, CXCR4, ATF3, ELK4, CCDC85B, DNAJB1, ETS2, NTS, AKAP12, RPS27A, FOS, SDC4, FABP1, MMP7, RPL9, IGFBP1
Column: ADVS-8-2101230-s002.xlsx-Table_S15-Unnamed_5
Caption: regions were sampled from each patient per the tumor size (Figure 1A and Table **S1**)  Supplemental Table 1  Click here for additional data file

Genes (36): HSPD1, A2M, IFITM3, PFDN2, B2M, PTHLH, PFN1, HMGB2, GPX2, NNMT, JUN, AMBP, IFI27, SYNE2, S100A4, ATP5F1C, RPL26, IFI6, VMP1, MT-ND3, KRT7, PTN, SUCNR1, DUSP1, RPL18A, DDX17, CA2, RNASET2, ADH1C, LGALS1, CXCL3, H2AX, KLF6, ISG15, LIF, TIMP3
Column: ADVS-8-2101230-s002.xlsx-Table_S15-Unnamed_6
Caption: regions were sampled from each patient per the tumor size (Figure 1A and Table **S1**)  Supplemental Table 1  Click here for additional data file

Genes (37): PPFIBP1, RARRES1, ITIH2, KRT10, CXCL8, FOSB, TMEM238, BTG1, MT-ND5, LMNA, ECM1, RPS19, LY6E, GAPDH, S100A6, ACTB, MT-ND6, NEB, MUC5B, ALDH1A1, MT1X, HSP90AA1, CXCL2, SOX4, SERPINA1, CEACAM6, RPL30, ASPM, TRIM56, CTSC, RPL23A, SLC6A8, ATP5MF, CD74, VTN, AGT, HLA-DRB1
Column: ADVS-8-2101230-s002.xlsx-Table_S15-Unnamed_7
Caption: regions were sampled from each patient per the tumor size (Figure 1A and Table **S1**)  Supplemental Table 1  Click here for additional data file

Genes (37): WEE1, ONECUT2, CP, GATM, PLAT, RPL29, KRT8, EDN1, HLA-DPA1, MT1E, SLC25A5, AREG, MT-CYB, SDF2L1, IER2, APOL1, CCN2, MMP7, MFGE8, KRT19, TSPAN8, HMGN2, MT-ND5, PHLDA2, PPIA, SERPINA1, HSPA6, HMGB1, SOCS1, FTH1, RPL13A, SLPI, DNAJB1, HLA-B, RPS12, RHOB, YME1L1
Column: ADVS-8-2101230-s002.xlsx-Table_S15-Unnamed_8
Caption: regions were sampled from each patient per the tumor size (Figure 1A and Table **S1**)  Supplemental Table 1  Click here for additional data file

Genes (37): REG4, BIRC3, CCNL1, RPL22L1, GADD45GIP1, GGH, KLF6, RPS12, SPP1, VEGFA, IFI27, IFI6, BOP1, SEC61G, RPL26, ATF3, CTSD, INTS6, RPS10, CCL20, GDF15, SH3BGRL3, C19orf33, SERPINE1, ISG15, ID3, MT-ND4, MPC2, IER2, F3, HSPB1, ANXA1, FDPS, FGA, JUND, GPX2, ACSM3
Column: ADVS-8-2101230-s002.xlsx-Table_S15-Unnamed_9
Caption: regions were sampled from each patient per the tumor size (Figure 1A and Table **S1**)  Supplemental Table 1  Click here for additional data file

Genes (39): PPP1R15A, IGFBP5, RACK1, FDPS, C3, HLA-A, EDN1, ADM, S100A6, AREG, MT-ND1, N4BP2L2, CSRNP1, MYADM, FOSB, STX16, KRT23, RARRES1, TUBA1B, DBI, MT-CO1, UQCRH, RPS3, SLC2A1, CRABP2, HSPE1, HLA-DQA1, RPL21, SERP1, ID2, ATP5F1D, JUN, ALB, CA12, RPS6, PLAT, LDLR, HLA-C, SFRP5
Column: ADVS-8-2101230-s002.xlsx-Table_S15-Unnamed_10
Caption: regions were sampled from each patient per the tumor size (Figure 1A and Table **S1**)  Supplemental Table 1  Click here for additional data file

Genes (39): CLU, DMTF1, RPL32, TYMP, ARL6IP1, LRIG3, HLA-DPB1, CCN2, BRD2, FOS, EGR1, PSMA7, CXCL2, STARD10, EIF5A, RPS27L, IGFBP2, MT-ATP6, PPP1R15A, VMP1, BAG3, EMP1, IER3, TFF1, EEF1B2, HLA-E, DEFB1, IER2, S100A2, FABP1, SLC2A1, HSD17B2, HSPD1, IRS2, MYDGF, MRPS6, TPPP3, CA9, RPS2
Column: ADVS-8-2101230-s002.xlsx-Table_S15-Unnamed_11
Caption: regions were sampled from each patient per the tumor size (Figure 1A and Table **S1**)  Supplemental Table 1  Click here for additional data file

Genes (37): RPS4X, H2AZ2, SPINK1, EPHA2, EGR1, CLDN4, SERPINH1, COXFA4L3, HPGD, HSPA5, RPS3A, PRDX2, CENPF, B2M, ZKSCAN1, SEMA3D, SRSF2, ANXA4, CLU, ID1, LGALS3, LYZ, AKR1C1, RGS2, SERPINA1, RPS6, SNRPD1, LDHA, STMN2, KRT18, NDUFC1, ENO2, CXCL1, S100A4, GC, BTG1, ATF3
Column: ADVS-8-2101230-s002.xlsx-Table_S15-Unnamed_12
Caption: regions were sampled from each patient per the tumor size (Figure 1A and Table **S1**)  Supplemental Table 1  Click here for additional data file

Genes (39): HLA-C, MYL6, ATP1B1, DUSP1, PDLIM3, PLAUR, NCOA7, HLA-DMA, UBE2S, ZKSCAN1, CLDN10, PLCG2, MT-ND4, ZFAND2A, CEBPD, PTGDS, CXCL8, GSTP1, AGR2, RPS15A, MT-ND4L, MT-CO2, FHL2, ANGPTL4, EPS8L1, HSP90AA1, DDIT4, TPM2, KRT23, C3, ENO1, FST, HSP90B1, ATP5F1E, RPS5, CCL20, KLF2, BBLN, RPS6
Column: ADVS-8-2101230-s002.xlsx-Table_S15-Unnamed_13
Caption: regions were sampled from each patient per the tumor size (Figure 1A and Table **S1**)  Supplemental Table 1  Click here for additional data file

Genes (37): TSPAN3, PKM, AKR1C1, RPS9, VIM, ERO1A, JUNB, NXPH4, RPL15, SLPI, CACYBP, TGIF1, RPL26, ANXA2, HSPH1, VEGFA, HSPA9, MT-ND4L, COX6C, KRT18, HSP90AA1, CXCL1, ITPKC, AKAP12, TTYH1, LY6E, ARL6IP4, CYSTM1, SERPINE2, PERP, NUCKS1, RPS2, TIMP2, SPTBN1, UBC, HPGD, TM4SF1
Column: ADVS-8-2101230-s002.xlsx-Table_S15-Unnamed_14
Caption: regions were sampled from each patient per the tumor size (Figure 1A and Table **S1**)  Supplemental Table 1  Click here for additional data file

Genes (38): ABCC3, ANGPTL4, TIMM17A, NME1, SLC5A3, COXFA4L2, CXCL1, KRT8, RPL35A, BTG1, NDUFB2, KLF6, CTSE, EEF1D, IL32, CXCL2, FLNA, LSM5, NUPR1, SPINK1, RPL23A, UBB, LYZ, MT-CO3, CLDN4, JUNB, EDN1, MT-ND3, ARL5B, SLPI, PDZK1IP1, C11orf96, PA2G4, EZR, EPCAM, TMSB10, RPS27, ASGR1
Column: ADVS-8-2101230-s002.xlsx-Table_S15-Unnamed_15
Caption: regions were sampled from each patient per the tumor size (Figure 1A and Table **S1**)  Supplemental Table 1  Click here for additional data file

Genes (39): RPSA, FAM3B, TMSB4X, ATP5MK, TSHZ2, SEMA3E, TSPAN1, SELENOS, CD81, CXCL3, RPL10A, HES1, GPRC5A, HLA-A, S100A16, MAF, SMC4, RAB11FIP1, GPX4, RPL27A, RPL30, N4BP2L2, H3-3A, HLA-DQB1, IER5, LAMC2, JUND, EGLN3, SRM, PLA2G2A, TSPAN8, PGK1, SNRPF, RARRES2, BTG2, ATF3, COX4I1, RPL28, MT-CO1
Column: ADVS-8-2101230-s002.xlsx-Table_S15-Unnamed_16
Caption: regions were sampled from each patient per the tumor size (Figure 1A and Table **S1**)  Supplemental Table 1  Click here for additional data file

Genes (39): TMSB10, TM4SF1, LGALS4, MDK, CLIC1, LGALS1, NKTR, CD44, AHNAK, ITIH3, TFF1, KLF2, FOLR1, MMP7, MYADM, SPINK1, BUD31, S100A4, JUND, ABCC3, RND3, SRSF7, RPL7, TRIB1, RPL13, PDZK1IP1, AMBP, LDLR, IGFBP3, STMN1, DUOXA2, RPS3, HES1, APOL1, SLC3A1, VCAN, DNAJB4, RAN, KLF6
Column: ADVS-8-2101230-s002.xlsx-Table_S15-Unnamed_17
Caption: regions were sampled from each patient per the tumor size (Figure 1A and Table **S1**)  Supplemental Table 1  Click here for additional data file

Paper: PMC8425914 (part 1 of 2)
